Paper: PMC10802404 (part 3 of 4)
Source: Rummagene, which extracts columns of genes from supplementary tables. Genes are given as human symbols even where the study used another organism, and not in the table's order.

Column: media-7.xlsx-T_cells-Table_S6_Enriched_T-cell_markers_from_snRNA-seq
Genes (2009): A2M, ABCA5, ABCB1, ABCB10, ABCB5, ABCC1, ABCC4, ABHD12, ABHD17A, ABHD17B, ABHD2, ABHD3, ABI2, ABL1, ABLIM1, ABR, ABTB2, ABTB3, ACER3, ACSL4, ACTB, ACTG1, ACTN1, ACTN4, ACVR1, ADAM10, ADAM12, ADAM19, ADAM28, ADAMTS17, ADAMTS6, ADAT2, ADCY3, ADCY7, ADD1, ADD3, ADGRE5, ADGRG3, ADGRG5, AEBP2, AFF1, AFF3, AFG2A, AFTPH, AGFG1, AGK, AGO2, AGO4, AGPAT4, AGPAT5, AGPS, AHI1, AHNAK, AIG1, AK5, AKAP7, AKNA, AKT3, ALMS1, AMBRA1, AMD1, AMMECR1, AMN1, ANK3, ANKRD10, ANKRD12, ANKRD26, ANKRD28, ANKRD36, ANKRD36B, ANKRD36C, ANLN, ANO6, ANP32B, ANP32E, ANTXR2, ANXA1, AOAH, AP2A2, AP3D1, AP3M2, APBA2, APMAP, APOBEC3G, APOLD1, APOO, APP, APPL1, ARAP2, AREG, ARFGAP3, ARFIP1, ARHGAP10, ARHGAP11A, ARHGAP15, ARHGAP24, ARHGAP25, ARHGAP26, ARHGAP31, ARHGAP32, ARHGAP35, ARHGAP5, ARHGAP9, ARHGEF12, ARHGEF3, ARHGEF6, ARID2, ARID5B, ARL15, ARL4C, ARL6IP4, ARL6IP6, ARMH1, ARPP19, ARRB1, ASAP1, ASF1B, ASH2L, ASPH, ASPM, ASPN, ASXL2, ATAD2, ATAD2B, ATAD5, ATF7IP, ATF7IP2, ATG10, ATG16L1, ATG16L2, ATG4B, ATG5, ATG7, ATL3, ATM, ATOSA, ATP10A, ATP10D, ATP11A, ATP13A3, ATP1A1, ATP1B3, ATP2A2, ATP2A3, ATP2B1, ATP2B4, ATP2C1, ATP6V1A, ATP8A1, ATP8B1, ATP8B4, ATXN1, ATXN2, ATXN7L1, AUH, AURKB, AUTS2, AXIN1, B4GALT1, B4GALT5, BABAM2, BACH1, BACH2, BAIAP2L1, BANP, BARD1, BATF, BAZ1B, BAZ2A, BAZ2B, BCAS1, BCKDHB, BCL11B, BCL2, BCL2L11, BCL6, BCR, BFSP2, BHLHE40, BICC1, BICD1, BICDL1, BIN2, BIRC2, BIRC3, BLM, BMAL1, BMP2K, BMPR2, BNIP3L, BORA, BORCS5, BRCA1, BRCA2, BRD1, BRD10, BRD2, BRI3BP, BRIP1, BTBD7, BTBD9, BTG1, BTG3, BTLA, BTN3A1, BUB1, BUB1B, BUB3, C11orf65, C12orf42, C12orf75, C1orf141, C1orf21, C21orf58, C2CD2, CA6, CAB39, CABIN1, CABLES1, CALR, CAMK4, CAMKMT, CAMTA1, CANX, CAP1, CAPZA1, CARD11, CARHSP1, CARMIL1, CASK, CASP8, CATSPERB, CBFA2T2, CBFB, CBLB, CBR4, CBX5, CCDC12, CCDC138, CCDC14, CCDC141, CCDC18, CCDC200, CCDC6, CCDC88A, CCDC93, CCL4, CCL5, CCND2, CCND3, CCNF, CCNH, CCNT1, CCP110, CCR6, CCR7, CCSER1, CCSER2, CD160, CD2, CD226, CD244, CD247, CD27, CD28, CD300A, CD38, CD3G, CD4, CD40LG, CD44, CD55, CD58, CD6, CD69, CD7, CD74, CD81, CD84, CD8A, CD8B, CD96, CD99, CDC14A, CDC25C, CDC27, CDC42EP3, CDC42SE2, CDC45, CDC50A, CDC7, CDCA2, CDCA7, CDCA8, CDIN1, CDK1, CDK14, CDK17, CDK19, CDK5RAP1, CDK5RAP2, CDK6, CDKN1B, CDYL, CDYL2, CEMIP2, CENPE, CENPF, CENPI, CENPK, CENPP, CENPU, CEP112, CEP128, CEP152, CEP170, CEP192, CEP295, CEP43, CEP55, CEP57L1, CEP70, CEP78, CEP83, CEP85, CEP85L, CEP97, CERK, CERS6, CFH, CFL1, CFLAR, CHAF1A, CHCHD3, CHD1L, CHD7, CHD9, CHEK1, CHKA, CHMP7, CHRM3, CHST11, CHST12, CHSY1, CIP2A, CIRBP, CIT, CKAP2, CKAP2L, CKAP5, CLASP1, CLASP2, CLDND1, CLEC2B, CLIC1, CLIP1, CLIP4, CLNK, CLOCK, CLSPN, CLTA, CLTC, CMC1, CMC2, CMIP, CMSS1, CMTM6, CMTM8, CNKSR2, CNOT1, CNOT2, CNOT6L, CNST, CNTLN, CNTRL, COL19A1, COL4A4, COMMD1, COP1, COTL1, COX4I1, CPD, CPEB3, CPLANE1, CPQ, CPSF6, CPT1A, CRACR2A, CRADD, CREB3L2, CREM, CRIM1, CRLF3, CROCC, CRTC3, CRYBG1, CSE1L, CSGALNACT1, CSNK1D, CSNK1G3, CST7, CTBP2, CTDP1, CTLA4, CTNNB1, CTPS1, CTSC, CTSW, CUBN, CUL3, CUX1, CXCR4, CYBA, CYBC1, CYFIP2, CYLD, CYP7B1, CYRIA, CYRIB, CYTH1, CYTH3, DAAM1, DAB1, DACH1, DACH2, DAPK1, DBF4, DCAF7, DCLRE1C, DDB2, DDHD1, DDIT4, DDX11, DDX42, DEAF1, DEK, DENND1B, DENND1C, DENND5A, DENND6A, DEPDC1B, DERA, DESI2, DGKA, DGKD, DGKH, DHFR, DHRS3, DHRSX, DHX15, DIAPH1, DIAPH2, DIAPH3, DIDO1, DIP2B, DISC1, DLD, DLG1, DLGAP1, DLGAP5, DLL1, DNA2, DNAAF9, DNAH8, DNAJB6, DNAJC1, DNAJC9, DNASE1, DNM2, DNMT1, DOCK5, DOCK9, DOK6, DPEP2, DPF3, DPH5, DPH6, DPP4, DPY19L1, DRC8, DTHD1, DTL, DUSP1, DUSP16, DUSP2, DUT, DYNC1H1, DYNLT1, DZIP3, E2F3, ECM2, ECPAS, ECT2, EEF1A1, EEF1B2, EEF1D, EEF2, EEIG1, EGLN1, EHBP1L1, EHMT1, EIF2AK3, EIF3A, EIF3E, EIF4G3, ELAPOR1, ELAPOR2, ELF2, ELK3, ELL2, ELMO1, ELOVL5, ELOVL6, ELP4, EMB, EML4, EMSY, ENO1, ENOX2, ENPP1, ENTPD1, EPB41L2, EPG5, EPHA4, EPHX2, EPS15, EPS15L1, EPSTI1, ERC1, ERCC6L2, ERGIC1, ERI1, ERI2, ERMP1, ERN1, ERO1A, ESCO2, ESR1, ESR2, ESYT2, ETFA, ETV6, EVA1C, EXOC4, EXOC6, EXT1, EYS, EZH2, EZR, F5, FAAH2, FAF1, FAM111A, FAM111B, FAM117B, FAM135A, FAM13A, FAM13B, FAM168A, FAM169A, FAM177A1, FAM184A, FANCA, FANCC, FANCD2, FANCD2OS, FANCI, FANCL, FANCM, FAR2, FAS, FAU, FBXL5, FBXO34, FCHSD2, FCMR, FCRL3, FDPS, FER, FES, FEZ2, FHIP2A, FHIT, FILIP1L, FIRRM, FKBP5, FLI1, FLNA, FLNB, FMNL1, FNBP1, FNDC3A, FNDC3B, FOSL2, FOXM1, FOXO1, FOXO3, FOXP1, FOXP3, FRMD4A, FRY, FURIN, FUT8, FYCO1, FYN, G2E3, GAB1, GAB2, GAB3, GALC, GALM, GALNT1, GALNT10, GALNT11, GALNT2, GALNT3, GART, GAS7, GATA3, GATAD2A, GBE1, GBP2, GBP5, GEN1, GFOD1, GGA2, GGNBP2, GIMAP7, GINS1, GK, GK5, GLB1, GLCCI1, GLMN, GMCL1, GMNN, GMPS, GNA12, GNA13, GNAQ, GNAS, GNB1, GNG2, GNL3, GNLY, GNPAT, GNPTAB, GOLGA8A, GOLGA8B, GOLIM4, GOLM2, GOLPH3, GPATCH8, GPCPD1, GPD2, GPHN, GPR155, GPR171, GPR174, GPR183, GPR65, GPRIN3, GPSM2, GRAMD1A, GRAMD1B, GRAMD2B, GRAP2, GRAPL, GRIK1, GRIP1, GRK3, GSAP, GSE1, GSK3B, GSTCD, GSTK1, GTF2I, GTPBP2, GTSE1, GZMA, GZMK, H1-10, H1-3, H2AC6, H2AX, H2AZ1, H2AZ2, H3-3B, H4C3, HACD1, HACD3, HAT1, HAUS6, HAVCR2, HDAC8, HDAC9, HEG1, HELLS, HELZ, HERPUD1, HERPUD2, HIP1, HIPK1, HIPK2, HIVEP1, HIVEP3, HJURP, HLA-A, HLTF, HMGB1, HMGB2, HMGN1, HMGN2, HMGN3, HMGXB4, HMMR, HNRNPA1, HNRNPLL, HNRNPM, HP1BP3, HPRT1, HPS4, HS3ST3B1, HSD17B11, HSH2D, HSP90AA1, HSP90B1, HTT, HUWE1, HYCC2, IBTK, ICA1, ICE1, ICE2, ICOS, ID2, IFI16, IFI44, IFI44L, IFNGR1, IFT25, IGF1R, IGF2BP3, IGF2R, IKBKB, IKBKE, IKZF1, IKZF2, IKZF3, IL10RA, IL12RB2, IL17RA, IL18R1, IL18RAP, IL1R1, IL21R, IL23R, IL2RA, IL2RB, IL32, IL3RA, IL4R, IL6R, IL6ST, IL7R, ILKAP, IMMP1L, IMMP2L, INCENP, ING5, INKA2, INO80D, INPP4B, INPP5A, INPP5B, INPP5D, INPP5F, INTS7, IPCEF1, IPO7, IPO9, IQGAP1, IQGAP2, IRAG2, IRAK3, ITCH, ITFG1, ITGA1, ITGA4, ITGA6, ITGAE, ITGAL, ITGAM, ITGAX, ITGB1, ITGB2, ITGB3BP, ITM2A, ITM2B, ITPK1, ITPKB, IVNS1ABP, JAK1, JAKMIP1, JAML, JARID2, JAZF1, JMY, KANSL1, KANSL1L, KANSL3, KAT2B, KAT6B, KAT7, KATNAL1, KATNBL1, KCNQ1, KCNQ5, KCTD9, KDM1A, KDM2B, KDM4B, KDM5B, KDM7A, KHDC1, KHDRBS1, KIAA0825, KIAA1328, KIF11, KIF13A, KIF13B, KIF14, KIF15, KIF18A, KIF18B, KIF20B, KIF22, KIF23, KIF2C, KIF4A, KIF5B, KIFAP3, KIFC1, KIT, KLF2, KLF3, KLF6, KLF7, KLHDC4, KLHL2, KLHL42, KLHL5, KLHL6, KLRB1, KLRC1, KLRC4-KLRK1, KLRD1, KLRF1, KLRF2, KLRG1, KMT2C, KMT2E, KNL1, KNTC1, KPNA3, KPNB1, KSR1, L3MBTL3, LAMP2, LARP4, LARP4B, LASP1, LAT2, LATS2, LBH, LBR, LCK, LCLAT1, LCMT1, LCOR, LCORL, LCP1, LDB2, LDHB, LDLRAD3, LDLRAD4, LDLRAP1, LEF1, LEPROTL1, LIF, LIG1, LIMD1, LIMS1, LIN52, LIN54, LIN9, LINS1, LITAF, LLGL2, LMBR1, LMF2, LMNB1, LMO4, LMO7, LNPK, LPCAT1, LPGAT1, LPIN1, LPIN2, LPP, LRBA, LRCH1, LRIG1, LRMDA, LRRC40, LRRC41, LRRC8B, LRRFIP1, LRRFIP2, LRRN3, LST1, LTA4H, LTB, LUZP1, LY6E, LYN, LYPLA1, LYST, MACF1, MACROH2A1, MAF, MAGED1, MAGI1, MAGI3, MAL, MALT1, MAML2, MAML3, MAN1A1, MAN1A2, MAN1C1, MAP2K1, MAP3K1, MAP3K20, MAP3K4, MAP3K5, MAP3K7, MAP3K8, MAP4, MAP4K3, MAP4K4, MAPK1, MAPK8IP3, MAPKAPK2, MAPRE2, MAST2, MAST4, MASTL, MAT2A, MATK, MAZ, MBNL2, MBNL3, MBOAT1, MBP, MCF2L2, MCL1, MCM7, MCM8, MCMBP, MCOLN2, MCPH1, MCTP2, MCU, MCUB, MDFIC, MEAK7, MED12L, MED13L, MED14, MEF2A, MEF2C, MEF2D, MELK, METTL4, METTL8, MFHAS1, MGAT4A, MGAT5, MGME1, MGRN1, MIB1, MICAL2, MICAL3, MINDY2, MIS18BP1, MKI67, MKNK1, MLEC, MLH1, MLLT3, MLXIP, MMS22L, MNAT1, MND1, MORC3, MPHOSPH9, MPRIP, MPZL3, MRE11, MRPL1, MRPL19, MSH2, MSI2, MSL2, MSN, MSRA, MT-ATP6, MT-ATP8, MT-CO1, MT-CO2, MT-CO3, MT-CYB, MT-ND1, MT-ND2, MT-ND3, MT-ND4, MT-ND4L, MT-ND5, MT-ND6, MTA3, MTBP, MTERF4, MTHFD1L, MTM1, MVB12B, MXD3, MYBL1, MYEF2, MYL6, MYO19, MYO1D, MYO1F, MYO5A, MYO9A, MYO9B, N4BP1, NAA16, NAA38, NAA50, NAALADL2, NAB1, NABP1, NACA, NAMPT, NAP1L1, NASP, NBEAL1, NBPF19, NCALD, NCAM1, NCAPD2, NCAPD3, NCAPG, NCAPG2, NCAPH, NCOA1, NCOA2, NCOA3, NCOA7, NCOR2, NCR1, NDC1, NDC80, NDE1, NDFIP1, NDUFAF6, NDUFV2, NEDD4, NEDD9, NEGR1, NEIL3, NEK7, NELL2, NEMP1, NEO1, NF1, NFAT5, NFATC1, NFATC2, NFATC2IP, NFE2L3, NFKB1, NFKBIA, NFKBIZ, NHLRC3, NIBAN1, NKG7, NNT, NOL4L, NONO, NOP58, NOSIP, NOSTRIN, NOTCH2, NPC1, NPTN, NR2C2, NR3C1, NR3C2, NR4A2, NRIP1, NRP1, NSD2, NSD3, NSF, NSUN6, NT5C2, NTM, NUCB2, NUCKS1, NUDT21, NUF2, NUMB, NUP107, NUP133, NUP155, NUP160, NUP210, NUP50, NUP58, NUP93, NUSAP1, ODF2L, OGDH, OGN, OIP5, OMD, OOEP, OPRM1, OPTN, ORC4, OSBPL3, OSBPL5, OSBPL8, OSTF1, OTUD7A, OTULIN, OVOL2, OXNAD1, P2RY10, P2RY8, P4HA1, P4HB, PABIR2, PABIR3, PABPC1, PACS1, PAG1, PAK1, PAK2, PAM, PAPSS1, PARP14, PARP4, PARP8, PARPBP, PBK, PBRM1, PBX3, PBX4, PBXIP1, PCBD2, PCCA, PCDH9, PCMT1, PCMTD1, PCMTD2, PCNT, PCNX1, PCNX2, PCSK5, PDCD4, PDE3B, PDE4A, PDE4B, PDE4D, PDE5A, PDE7B, PDE8A, PDGFD, PDIA6, PDK1, PDS5A, PDS5B, PDZD2, PDZD8, PEAK1, PECAM1, PELI1, PELI2, PEX14, PFKFB3, PFN1, PGAP1, PHACTR2, PHF12, PHF19, PHF21A, PHIP, PHKB, PHLPP1, PHTF1, PHTF2, PICALM, PIF1, PIGX, PIK3AP1, PIK3CG, PIK3IP1, PIK3R1, PIK3R5, PILRB, PIP4K2A, PITPNA, PITPNC1, PITPNM2, PKD2, PKM, PKP4, PLAC8, PLAT, PLCB1, PLCG2, PLCL1, PLCL2, PLD1, PLEKHA1, PLEKHA2, PLEKHA5, PLEKHA7, PLEKHB2, PLEKHG1, PLP2, PLPP1, PLSCR1, PLXDC2, PLXNC1, PMS1, POC1B, POLA1, POLA2, POLD3, POLE, POLE2, POLG, POLK, POLQ, POLR2A, POU2F1, POU2F2, PPARD, PPIA, PPIB, PPIG, PPM1B, PPM1L, PPP1CB, PPP1R12A, PPP1R13B, PPP1R16B, PPP1R9A, PPP2R2A, PPP2R2B, PPP2R3C, PPP2R5A, PPP2R5C, PPP2R5E, PPP3CA, PPP4R1, PPP6R1, PPP6R2, PRAG1, PRCP, PRDM1, PRDM10, PREX1, PRF1, PRICKLE1, PRIM2, PRKAR1A, PRKAR2A, PRKCA, PRKCB, PRKCE, PRKCH, PRKCQ, PRKDC, PRKN, PRKX, PRMT2, PRMT7, PRPF6, PRR11, PRR5L, PSIP1, PSMA1, PSMB9, PSME4, PSTPIP1, PSTPIP2, PTBP1, PTBP2, PTBP3, PTEN, PTER, PTGDR, PTK2B, PTMA, PTPN1, PTPN11, PTPN12, PTPN13, PTPN2, PTPN22, PTPN4, PTPN7, PTPN9, PTPRC, PTPRE, PTPRJ, PTPRK, PTPRM, PYHIN1, PZP, QKI, QSER1, QTMAN, R3HCC1L, R3HDM1, RAB11FIP1, RAB27A, RAB30, RAB3GAP1, RAB8B, RABGAP1L, RABL6, RAC1, RACGAP1, RACK1, RAD18, RAD21, RAD51AP1, RAD51B, RAI1, RALGAPA1, RALGPS2, RALY, RANBP17, RANBP9, RAP1A, RAP1B, RAP1GDS1, RAPGEF1, RAPGEF2, RAPH1, RASA1, RASA2, RASA3, RASGEF1B, RASGRF2, RASGRP1, RASGRP2, RASSF1, RASSF3, RASSF8, RB1, RBBP4, RBBP7, RBBP8, RBL1, RBL2, RBM15, RBM17, RBM39, RBM41, RBM5, RBMS1, RBMX, RBPJ, RBX1, RCAN3, RCC2, RCOR1, RCOR3, RDX, REEP3, REL, RELL1, RERE, RESF1, REV1, RFC1, RFC3, RFWD3, RFX2, RGS1, RGS10, RHBDD1, RHBDF2, RHEB, RHOA, RHOH, RIC1, RIF1, RIN3, RIOK3, RIPK2, RIPOR2, RNASEH2B, RNF115, RNF125, RNF130, RNF144A, RNF149, RNF157, RNF166, RNF168, RNF170, RNF19A, RNF213, RNF24, RNF38, RNPS1, ROCK2, RORA, RPA1, RPL10, RPL10A, RPL11, RPL13, RPL13A, RPL14, RPL15, RPL18, RPL19, RPL21, RPL23A, RPL27A, RPL28, RPL29, RPL3, RPL30, RPL31, RPL32, RPL34, RPL35, RPL35A, RPL36, RPL37, RPL4, RPL41, RPL5, RPL6, RPL7, RPL7A, RPLP0, RPLP1, RPLP2, RPS11, RPS12, RPS14, RPS15, RPS16, RPS18, RPS19, RPS2, RPS23, RPS24, RPS25, RPS27, RPS27A, RPS29, RPS3, RPS4X, RPS5, RPS6, RPS6KA2, RPS6KA3, RPS6KA5, RPS6KC1, RPS7, RPS8, RPS9, RPSA, RRAS2, RRBP1, RREB1, RRM1, RRM2, RSRC1, RTKN2, RTN3, RTN4, RTTN, RUFY3, RUNX1, RUNX2, RUNX3, RYBP, RYK, S100PBP, SACM1L, SAE1, SAMD12, SAMD3, SAMHD1, SAMSN1, SAP130, SARAF, SASS6, SAT1, SBF2, SCAI, SCART1, SCLT1, SCMH1, SCML1, SDCCAG8, SEC11A, SEC14L1, SEC22C, SEC63, SEL1L3, SELENOI, SELL, SERF2, SERINC5, SERPINB9, SERTAD2, SESN1, SESN3, SESTD1, SETD2, SETD3, SFMBT1, SFMBT2, SFPQ, SGCE, SGK3, SGMS1, SGO2, SGPP1, SGPP2, SH2B3, SH2D1B, SH2D2A, SH3KBP1, SH3RF3, SH3TC1, SHCBP1, SHISAL2A, SIDT1, SIK2, SIK3, SIMC1, SIPA1L1, SIPA1L3, SIRPG, SKA2, SKA3, SKAP1, SKAP2, SKI, SKIL, SKP1, SLA, SLA2, SLAMF1, SLAMF6, SLAMF7, SLBP, SLC12A2, SLC12A6, SLC14A1, SLC15A4, SLC16A10, SLC16A3, SLC16A4, SLC20A1, SLC23A2, SLC25A13, SLC25A25, SLC25A26, SLC25A36, SLC25A40, SLC2A13, SLC2A3, SLC35D4, SLC35F5, SLC37A1, SLC38A1, SLC38A9, SLC44A1, SLC4A10, SLC4A4, SLC4A7, SLC71A2, SLC7A1, SLC7A5, SLC7A6, SLC8A1, SLC8B1, SLC9A7, SLC9A9, SLCO3A1, SLF1, SLFN12L, SLFN13, SLX4IP, SMAD3, SMAP1, SMARCA4, SMARCAD1, SMC1A, SMC2, SMC3, SMC4, SMC5, SMC6, SMIM14, SMURF1, SMURF2, SMYD3, SND1, SNED1, SNTB1, SNTB2, SNX14, SNX25, SNX29, SNX5, SNX9, SORCS1, SORL1, SOS1, SOS2, SP140, SPAG9, SPATS2, SPATS2L, SPC25, SPCS2, SPDYE3, SPDYE5, SPECC1, SPICE1, SPIDR, SPINK2, SPON1, SPON2, SPPL2A, SPRED2, SPTBN1, SPTLC2, SRBD1, SREBF2, SRGAP2, SRGAP2B, SRGAP3, SRGN, SRSF10, SRSF2, SRSF4, SRSF7, SSBP2, SSBP3, SSH2, ST3GAL1, ST3GAL2, ST3GAL5, ST6GALNAC3, ST7, ST8SIA1, ST8SIA4, STAC, STAG1, STAM, STAMBPL1, STARD9, STAT1, STAT3, STAT4, STAT5B, STAU2, STIL, STK17A, STK24, STK3, STK38, STK39, STK4, STMN3, STRBP, STX7, STXBP4, SUGP2, SUMF1, SURF4, SUSD3, SUSD6, SUZ12, SVIL, SYAP1, SYK, SYNE1, SYNE2, SYNE3, SYTL2, SYTL3, TAB2, TACC1, TACC3, TADA2A, TAF4B, TAFA1, TAFA2, TAGAP, TANC1, TANC2, TANK, TARS3, TBC1D1, TBC1D17, TBC1D2B, TBC1D31, TBC1D32, TBC1D4, TBC1D5, TBC1D8, TBCD, TBK1, TBL1XR1, TBXAS1, TC2N, TCAF2, TCF12, TCF19, TCF4, TCF7, TCHP, TDP1, TDRD3, TEC, TECPR1, TENM1, TENT4B, TENT5C, TERF2IP, TESPA1, TET2, TET3, TFDP1, TFDP2, TFRC, TG, TGFB1, TGFBR2, TGFBR3, THADA, THEM4, THEMIS, THOC3, TIAM1, TICRR, TIGIT, TLE1, TLK1, TMBIM6, TMC8, TMED5, TMED8, TMEM106B, TMEM117, TMEM123, TMEM131L, TMEM154, TMEM156, TMEM164, TMEM181, TMEM243, TMEM41B, TMEM63A, TMPO, TMSB10, TMSB4X, TMTC2, TMX1, TMX4, TNFAIP3, TNFAIP8, TNFRSF10A, TNFRSF18, TNFRSF1B, TNFRSF25, TNFRSF4, TNFSF13B, TNFSF8, TNIK, TNIP1, TNIP3, TNKS, TNRC18, TNRC6C, TNS3, TOGARAM1, TOM1L2, TOP2A, TOP6BL, TOPBP1, TOX, TOX2, TP53BP1, TPD52, TPGS2, TPK1, TPM4, TPP1, TPST2, TPT1, TPTEP2-CSNK1E, TPX2, TRA2B, TRABD2A, TRAF1, TRAF3, TRAF5, TRAPPC10, TRAT1, TRERF1, TRIM13, TRIM14, TRIM24, TRIO, TRIR, TRPC4AP, TRPS1, TSC22D1, TSEN54, TSHZ1, TSHZ2, TSPAN14, TSPAN3, TSPAN32, TSPAN5, TTBK2, TTC13, TTC27, TTC28, TTC3, TTC39C, TTC7A, TTC9C, TTF2, TTK, TTLL5, TTN, TUBGCP3, TULP4, TUT7, TXK, TXNDC11, TXNDC16, TXNRD1, TYK2, TYMS, UBA6, UBAC2, UBAP2, UBASH3B, UBE2E2, UBE2E3, UBE2J1, UBE2K, UBE2Q2, UBE2R2, UBN2, UBR2, UBR5, UGCG, UGP2, UHRF1, UHRF2, UNC5C, UNK, UQCC5, USP1, USP12, USP15, USP25, USP28, USP3, USP36, USP37, USP39, USP48, USP53, USP9X, UST, UTRN, UXS1, VAPB, VAV3, VCP, VDAC3, VEZT, VGLL4, VIM, VMP1, VOPP1, VPS13C, VPS37B, VPS45, VPS54, VPS8, VRK1, WAC, WDFY1, WDFY2, WDHD1, WDPCP, WDR59, WDR62, WDR7, WDR76, WDSUB1, WIPF1, WNK1, WRN, WSB1, WWOX, XAF1, XKR6, XPO1, XPO5, XRCC2, XRCC4, XYLT1, YEATS2, YES1, YLPM1, YPEL1, YPEL2, YWHAQ, ZBED4, ZBTB16, ZBTB25, ZBTB38, ZBTB46, ZC3H12D, ZC3H7A, ZC3H8, ZCCHC14, ZCCHC2, ZDHHC13, ZDHHC14, ZDHHC2, ZDHHC20, ZDHHC21, ZEB1, ZEB2, ZFC3H1, ZFHX3, ZFP36, ZFP36L1, ZFP36L2, ZFPM1, ZFYVE16, ZFYVE28, ZFYVE9, ZGRF1, ZMIZ1, ZMYM4, ZNF100, ZNF292, ZNF331, ZNF367, ZNF43, ZNF516, ZNF518A, ZNF519, ZNF609, ZNF611, ZNF654, ZNF66, ZNF714, ZNF718, ZNF736, ZNF782, ZNF827, ZNF83, ZNF831, ZNF862, ZNF875, ZNF90, ZNRF1, ZNRF2, ZRANB3, ZSWIM6

Column: media-7.xlsx-B_cells-Table_S6_Enriched_B-cell_markers_from_snRNA-seq
Genes (1641): AACS, AAGAB, AAK1, AARS1, ABCA10, ABCA5, ABCB1, ABCB4, ABCB9, ABCE1, ABHD12, ABHD17B, ABI1, ABL2, ABR, ACACB, ACADM, ACADVL, ACAP3, ACBD3, ACER2, ACLY, ACOX1, ACOXL, ACSM3, ACSS1, ACSS2, ACTB, ACTG1, ACTR3, ACVR1, ACVR2A, ADAMTS6, ADARB1, ADCY9, ADD3, ADGRG5, ADI1, ADK, ADTRP, AFDN, AFF1, AFF2, AFF3, AGAP1, AGAP3, AGO2, AGPAT3, AGPAT5, AHI1, AHNAK, AIDA, AIG1, AIM2, AKAP11, AKAP13, AKAP17A, AKAP9, AKR1A1, ALCAM, ALDH18A1, ALDH1L2, ALG14, ALG5, ALMS1, AMBRA1, AMPD1, ANAPC5, ANK3, ANKAR, ANKDD1A, ANKH, ANKRD11, ANKRD12, ANKRD13A, ANKRD28, ANKRD33B, ANKRD36, ANKRD36B, ANKRD36C, ANKRD37, ANO6, ANTXR2, ANXA11, ANXA2, ANXA5, AOAH, AP1S2, AP1S3, AP3D1, AP3S1, APBB1IP, APLP2, APOL6, APOO, AQP3, ARCN1, ARF1, ARF4, ARFGAP3, ARFGEF1, ARFGEF2, ARHGAP18, ARHGAP21, ARHGAP24, ARHGAP25, ARHGAP26, ARHGAP31, ARHGAP32, ARHGAP42, ARHGAP6, ARHGDIA, ARHGEF12, ARHGEF3, ARID3A, ARID3B, ARIH1, ARL1, ARL17B, ARMC2, ARMC9, ARMCX3, ARPC5L, ARSA, ARSG, ASNS, ATAD2B, ATE1, ATF4, ATF6, ATG13, ATG2B, ATG5, ATOX1, ATP10D, ATP11A, ATP11B, ATP13A3, ATP1A1, ATP1B3, ATP2A2, ATP2B4, ATP5F1A, ATP5F1E, ATP5MG, ATP6V0A1, ATP6V0B, ATP8B2, ATRN, ATXN1, ATXN2, AUTS2, AVEN, AZIN1, B3GALNT2, B4GALT3, B4GALT5, B9D1, BACH1, BACH2, BAG1, BAIAP2L1, BANP, BASP1, BAZ2B, BCAR3, BCAS2, BCAT1, BCL2, BCL2L1, BCL2L11, BCL3, BCL6, BCL7A, BCORL1, BET1L, BFSP2, BHLHE41, BICD1, BIRC3, BLK, BLTP3A, BMF, BMP6, BMPR1A, BRCA2, BRI3, BRSK1, BST2, BTAF1, BTG1, BTG2, BTG3, BTLA, C12orf42, C2orf92, C3orf70, CAB39, CABLES1, CADM1, CADPS2, CALR, CALU, CAMK1D, CAMK2D, CAMKK2, CAMSAP1, CAMTA1, CANX, CAPN2, CAPN7, CARD11, CARMIL1, CARS1, CASK, CASP10, CASP3, CBFA2T3, CBX6, CCDC141, CCDC32, CCDC50, CCDC88A, CCDC88C, CCNC, CCND2, CCND3, CCNE2, CCNL1, CCNL2, CCPG1, CCR2, CCR7, CD200, CD22, CD27, CD37, CD38, CD44, CD52, CD55, CD58, CD63, CD69, CD72, CD74, CD79B, CD82, CD9, CD96, CD99, CD99L2, CDC42BPB, CDHR3, CDK13, CDK17, CDK5RAP3, CDK6, CDKL5, CDKN1A, CDV3, CEBPB, CECR2, CELF2, CELSR1, CEMIP2, CEP128, CEP70, CEP97, CERS6, CFAP54, CFL1, CFLAR, CHCHD2, CHD7, CHKA, CHODL, CHPF2, CHPT1, CHRM5, CHST15, CHST2, CHSY3, CIRBP, CITED2, CKAP4, CLCN4, CLDN14, CLEC2D, CLIC4, CLIC5, CLINT1, CLIP1, CLIP4, CLK1, CLMB, CLMN, CLNK, CLPTM1L, CLTC, CLVS1, CNKSR2, CNPY3, CNR1, COBLL1, COG3, COL19A1, COL24A1, COL4A3, COL4A4, COPA, COPB2, COPE, COPG1, COTL1, COX4I1, COX5A, COXFA4, CPD, CPEB4, CPLANE1, CPNE5, CPQ, CPT1A, CR1, CRADD, CREB3L2, CRELD2, CREM, CRTC3, CRYBG3, CSF2RB, CSGALNACT1, CSPP1, CTDP1, CTH, CTHRC1, CTIF, CTNNA1, CTNNAL1, CTSH, CUX1, CYFIP1, CYRIA, CYRIB, CYSLTR1, CYTH4, CYTIP, DAAM1, DAB1, DAD1, DAP, DAPK1, DCC, DCTN2, DCUN1D2, DDIAS, DDIT4, DDR2, DDX5, DENND1B, DENND5B, DEPTOR, DERL1, DERL3, DGKD, DGKG, DGKI, DGLUCY, DNAH11, DNAJA1, DNAJB9, DNAJC1, DNAJC3, DNAJC7, DNMT1, DNMT3A, DOCK10, DOCK4, DOCK7, DOCK9, DOK3, DOP1B, DPEP2, DPYD, DRAM1, DRC2, DST, DSTN, DTWD1, DUSP1, DUSP16, DUSP22, DUSP5, DVL3, DYNC1H1, DYNC1I2, DYNC1LI2, DYNLL1, EAF2, ECE1, ECPAS, EDEM1, EDEM3, EDF1, EEF1A1, EEF1B2, EEF2, EEF2K, EEIG1, EFHC1, EHD4, EHMT1, EIF1, EIF1AX, EIF2A, EIF2AK3, EIF2AK4, EIF2B3, EIF2S2, EIF3A, EIF4A2, EIF4G1, EIF4G2, EIF5, EIF5B, ELL, ELL2, ELMO1, ELMO2, EML4, EML5, EML6, ENAM, ENOSF1, ENTPD1, EPB41L1, EPB41L2, EPB41L4A, EPN2, EPRS1, EPS15, ERC1, ERCC1, ERGIC2, ERGIC3, ERH, ERLEC1, ERMP1, ERN1, ERO1B, ESR1, ESR2, ESYT2, ETF1, ETFDH, ETS1, ETV5, ETV6, EVI5, EVL, EXOC4, EXT1, EYA2, EYS, EZR, FAAH2, FAM114A1, FAM117B, FAM13A, FAM149A, FAM174B, FAM177B, FAM227B, FANCA, FANCC, FAR1, FAR2, FAU, FBH1, FBXL14, FBXO16, FBXO31, FBXW7, FBXW8, FCER2, FCMR, FCRL1, FCRL3, FCRL5, FDPS, FER, FGD4, FGFR1OP2, FHIP2B, FHIT, FIRRM, FKBP14, FKBP2, FKBP5, FLI1, FLOT1, FLT3, FMNL2, FMNL3, FNBP1, FNDC3A, FNDC3B, FNIP2, FOCAD, FOS, FOXK2, FOXN3, FOXO1, FOXO3, FOXP1, FOXP2, FTH1, FTL, FUT8, FZD6, GAB1, GAB2, GABRR2, GALK2, GALNT2, GAPDH, GAS6, GBF1, GCNT2, GFPT1, GIGYF2, GIPR, GLCCI1, GLDC, GLG1, GLRX, GLS, GLYATL1, GMDS, GMFG, GMPPA, GMPPB, GNAS, GNG5, GNG7, GNL3, GOLGA2, GOLGA3, GOLGA4, GOLGB1, GOLIM4, GOLPH3, GOLPH3L, GOLT1B, GORASP2, GPCPD1, GPHN, GPR155, GPR160, GPR176, GPR183, GPR75-ASB3, GPRIN3, GPT2, GRAP2, GRAPL, GRIK1, GRIK4, GRIP1, GRN, GSE1, GSTP1, GUK1, H1-10, H1-2, H1-3, H2AC6, H2AZ1, H2BC15, H2BC21, H2BC5, H3-3B, H4C3, HAX1, HBS1L, HCFC2, HDAC4, HDAC7, HDLBP, HEATR5A, HELB, HERC2, HERPUD1, HHAT, HID1, HIP1, HIPK2, HIVEP1, HLA-DMB, HLA-DOA, HLA-DPA1, HLA-DQA1, HLA-DRA, HLA-DRB1, HLCS, HM13, HMCES, HNRNPC, HOOK1, HOOK2, HPCAL1, HS6ST1, HSH2D, HSP90AA1, HSP90B1, HSPA13, HSPA5, HVCN1, HYCC1, HYCC2, HYOU1, IARS1, IBTK, ICAM1, IDE, IDH2, IFNLR1, IFRD1, IGF1, IGF1R, IGF2R, IGLL5, IKZF2, IL12RB2, IL15RA, IL26, IL2RA, IL4R, IL6R, IL6ST, IL7, INPP4A, INPP5D, INSIG2, INSR, INTS11, INTS7, IPO5, IQGAP2, IQSEC2, IRAG2, IRAK2, IRF4, IRF8, ISCU, ISG20, ITCH, ITGA6, ITGA8, ITGAL, ITGAV, ITGB1, ITGB8, ITM2B, ITM2C, ITPKB, ITPR1, ITPR2, ITSN1, JADE3, JARID2, JCHAIN, JMY, JSRP1, JUN, JUNB, JUND, KANK1, KAZN, KCNAB1, KCNJ13, KCNK6, KCNMB3, KCNN3, KCNQ1, KCNQ5, KDELR1, KDM2A, KDSR, KHDRBS2, KIAA0513, KIAA0930, KIF13A, KIF13B, KIF1B, KIF21A, KIZ, KLF13, KLF2, KLF6, KLF7, KLHDC4, KLHL5, KLHL6, KMO, KNTC1, KRAS, KYNU, LAMC1, LANCL2, LAPTM5, LARGE1, LARP1, LARP1B, LARP4, LATS2, LAX1, LCORL, LCP1, LDAH, LDHA, LDHB, LDLR, LDLRAP1, LHFPL2, LIMS1, LIN52, LIN9, LINGO1, LIX1, LMAN1, LMAN2, LMNA, LMNB1, LMTK2, LPAR6, LPCAT1, LPIN1, LPXN, LRGUK, LRP2BP, LRRC41, LRRC59, LRRK1, LRRK2, LRRN1, LSS, LTA4H, LTBP1, LY96, LYPD6B, LYSMD3, LYST, MAGI3, MAGT1, MAML3, MAN1A1, MAN1A2, MAN2A1, MAN2C1, MANEA, MANF, MAP3K13, MAP3K19, MAP3K8, MAP4, MAP4K3, MAPK6, MAPK8, MAPKAPK2, MARCKS, MAST2, MAST4, MBD2, MBNL2, MBTPS1, MCC, MCEE, MCF2L2, MCL1, MCOLN2, MCTP2, MCUR1, MDFIC, MDM2, MDN1, MED12L, MED13L, MEF2C, MEF2D, MEI1, MERTK, METTL9, MFAP3, MFHAS1, MFSD11, MFSD12, MGAT4A, MGST3, MIB1, MKLN1, MLEC, MLKL, MOGS, MON2, MORF4L2, MPC1, MROH1, MROH9, MRPS6, MSI2, MSL1, MSRA, MT-ND2, MTDH, MTHFD1L, MTHFD2, MTMR10, MTMR12, MTSS1, MTUS1, MYADM, MYBL2, MYDGF, MYH10, MYL6, MYO1C, MYO1D, MYO1E, MYO1F, MYO5A, MYO5B, MYO5C, MYO6, MZB1, MZT2B, N4BP1, N4BP2, NAA20, NAB1, NABP1, NAMPT, NANS, NARF, NAV1, NAV2, NBAS, NBEA, NCK2, NCMAP, NCOA1, NCOA5, NCOA7, NDEL1, NDFIP2, NDST1, NDUFAF6, NDUFB6, NEDD4L, NEDD9, NEK6, NETO2, NEU3, NF1, NFAT5, NFATC2, NFATC3, NFE2L1, NFIA, NFKBIA, NFKBIZ, NFX1, NFXL1, NIBAN1, NIBAN3, NIN, NIPAL2, NLRC5, NLRP14, NMD3, NMRK1, NOPCHAP1, NPC2, NPHP4, NR1H2, NR3C2, NR4A2, NRBP1, NRDC, NRL, NSD2, NSD3, NT5C2, NT5DC3, NT5E, NUCB2, NUDT22, NUGGC, NUMB, NUP37, NUS1, NXPE3, ODC1, ODR4, OGDH, OGT, OMG, OOEP, OPTN, ORMDL1, OS9, OSBP, OSBP2, OSBPL10, OSBPL3, OST4, OSTC, OTUD5, OTUD7A, OTUD7B, OXR1, P2RX1, P2RX4, P2RY14, P2RY8, P4HB, PABPC4, PACS1, PAG1, PAIP2B, PAK1, PAM, PAPSS1, PARD3, PARM1, PARP15, PARPBP, PARVB, PATJ, PAX5, PCBD2, PCBP3, PCCA, PCDH9, PCED1B, PCF11, PCNX2, PDCD1LG2, PDCD4, PDE3B, PDE4B, PDE7B, PDIA3, PDIA4, PDIA5, PDIA6, PDK1, PDLIM5, PDXK, PDZD2, PEAK1, PEBP1, PECAM1, PEF1, PELI1, PFKFB3, PGCKA1, PGGHG, PGM3, PGP, PGRMC2, PHF6, PHGDH, PHLPP2, PHPT1, PHTF1, PICALM, PIEZO1, PIEZO2, PIF1, PIK3CG, PIK3IP1, PIKFYVE, PIM1, PIM2, PIM3, PIP4K2A, PIP5K1B, PITPNB, PJA2, PLAC8, PLCG2, PLD3, PLEKHA1, PLEKHA2, PLEKHA7, PLEKHA8, PLEKHG7, PLPP1, PLPP5, PLXNC1, PMM2, POLR3E, POU2AF1, PPA1, PPARA, PPCDC, PPFIBP2, PPIA, PPIB, PPP1R10, PPP1R13B, PPP1R15A, PPP1R15B, PPP1R16B, PRAG1, PRCP, PRDM1, PRDM5, PRDX1, PRDX4, PREB, PREX1, PRKACA, PRKCA, PRKCB, PRKCD, PRKCE, PRKCI, PRKD3, PRPSAP2, PRRC1, PSAP, PSAT1, PSMA7, PSMD1, PTGES3, PTP4A1, PTP4A2, PTP4A3, PTPN1, PTPN12, PTPN2, PTPRG, PTPRJ, PTPRK, PTPRS, PYCR1, PYGB, PYHIN1, QKI, QPCT, QPCTL, QSER1, QTMAN, QTRT1, RAB11FIP1, RAB1A, RAB27A, RAB2A, RAB2B, RAB30, RAB31, RAB3GAP2, RAB40B, RAB5A, RAB6A, RAB8A, RAB9A, RABAC1, RABGAP1L, RACK1, RAD9A, RALGPS1, RALY, RANBP2, RANGAP1, RAP1A, RAP1GAP2, RAPGEF1, RAPGEF2, RAPGEF4, RAPGEF5, RARS2, RASA2, RASGRP1, RASSF2, RASSF3, RASSF6, RASSF8, RB1, RBFOX2, RBM33, RBM47, RBM6, RBPJ, RCBTB2, RCSD1, RDX, RELB, RELL1, RERE, RFLNB, RFTN1, RGCC, RGS1, RHBDD1, RHEB, RHEX, RHOA, RHOBTB3, RHOH, RIC1, RIC3, RIC8B, RIOX2, RIPOR1, RIPOR2, RNF11, RNF123, RNF149, RNF215, ROR1, RORA, RPAIN, RPL10, RPL10A, RPL11, RPL13, RPL13A, RPL14, RPL15, RPL18, RPL19, RPL21, RPL23A, RPL27A, RPL28, RPL29, RPL3, RPL30, RPL32, RPL34, RPL35, RPL35A, RPL36, RPL36AL, RPL37A, RPL41, RPL6, RPL7, RPL7A, RPL8, RPLP0, RPLP1, RPLP2, RPN1, RPN2, RPS11, RPS12, RPS14, RPS15, RPS16, RPS18, RPS19, RPS19BP1, RPS2, RPS20, RPS23, RPS24, RPS27, RPS27A, RPS27L, RPS29, RPS3, RPS4X, RPS5, RPS6, RPS6KA2, RPS6KB2, RPS7, RPS8, RPS9, RPSA, RRBP1, RREB1, RSU1, RTN3, RTN4, RTTN, RUBCN, RUBCNL, RUNX2, RUSF1, RUVBL1, RYBP, SAMD12, SAMHD1, SAMSN1, SAR1B, SART3, SAT1, SAT2, SAXO6, SBNO2, SCAMP5, SCAPER, SCARB2, SCFD1, SCGB2B2, SCIMP, SCMH1, SCN3A, SCRN1, SCYL1, SDC1, SDF2L1, SDK2, SEC11C, SEC14L1, SEC22B, SEC23A, SEC23B, SEC24A, SEC24D, SEC31A, SEC61A1, SEC61B, SEC61G, SEC63, SEL1L, SEL1L3, SELENOI, SELENOK, SELENOS, SELL, SEMA4A, SERF2, SERP1, SERPINB9, SERTAD2, SESN1, SESN3, SESTD1, SF3B5, SFMBT2, SFXN4, SFXN5, SGCD, SGK1, SGK3, SGPP1, SH3GLB2, SH3KBP1, SH3PXD2A, SHLD2, SIAH2, SIGLEC10, SIL1, SIPA1L1, SIRT2, SKAP1, SLAMF1, SLAMF6, SLAMF7, SLC10A7, SLC11A2, SLC12A8, SLC16A7, SLC17A9, SLC1A4, SLC1A5, SLC23A2, SLC25A13, SLC25A19, SLC25A3, SLC25A46, SLC2A3, SLC2A5, SLC30A5, SLC30A7, SLC35B1, SLC35D4, SLC38A1, SLC38A10, SLC38A11, SLC38A2, SLC38A4, SLC39A11, SLC39A14, SLC39A8, SLC3A2, SLC41A2, SLC44A1, SLC45A4, SLC7A1, SLC7A5, SLC7A7, SLC9A7, SLC9A9, SLCO3A1, SLFN11, SMAD3, SMAP2, SMC4, SNAP47, SND1, SNED1, SNRK, SNRNP70, SNU13, SNX2, SNX25, SNX29, SOCS3, SORL1, SOS1, SOX5, SP140, SPAG4, SPAG9, SPATS2, SPCS1, SPCS2, SPCS3, SPIRE1, SPON2, SPRED2, SPSB1, SPTAN1, SQSTM1, SRBD1, SRC, SREBF2, SRGAP3, SRGN, SRM, SRP14, SRP19, SRP54, SRP68, SRPRA, SRPRB, SRRM2, SS18, SSBP2, SSBP3, SSH1, SSPN, SSR1, SSR2, SSR3, SSR4, ST14, ST18, ST3GAL2, ST3GAL5, ST3GAL6, ST6GAL1, ST6GALNAC3, ST6GALNAC4, ST7, STAG1, STAMBPL1, STAP1, STARD13, STARD5, STAT1, STAT2, STAT3, STAT4, STAU1, STEAP1B, STIM1, STIM2, STK3, STK38L, STK39, STRADB, STT3A, STT3B, STX5, STX7, SUB1, SUCO, SULF2, SUMF1, SUPT6H, SURF4, SWT1, SYK, SYN3, SYNC, SYNE2, SYNE3, SYNJ1, SYTL3, SYVN1, TAF4B, TAFA5, TAPT1, TARBP1, TARS1, TARS3, TAX1BP1, TBC1D1, TBC1D12, TBC1D15, TBC1D30, TBC1D8, TBC1D9, TBCD, TBL1XR1, TBXAS1, TCEA1, TCF25, TCF4, TCF7L2, TCL1A, TEC, TECPR2, TENT4A, TENT5C, TEX14, TEX2, TEX9, TFEC, TFG, TFRC, THEMIS2, THOC3, THRAP3, THRB, THUMPD1, TIAM1, TIMCC, TIMM17A, TIMP2, TJP1, TK2, TLE1, TLE5, TLR10, TM9SF2, TM9SF3, TMCC1, TMCC3, TMED10, TMED2, TMED3, TMED5, TMED9, TMEM120B, TMEM123, TMEM140, TMEM163, TMEM181, TMEM184B, TMEM208, TMEM214, TMEM258, TMEM263, TMEM39A, TMEM45A, TMEM59, TMEM65, TMLHE, TMSB10, TMTC2, TNFAIP2, TNFAIP3, TNFRSF13B, TNFRSF18, TNR, TNRC6C, TNS3, TOM1L2, TOP1, TOP6BL, TOR3A, TOX, TP53BP1, TP53INP1, TPCN2, TPD52, TPM4, TPST1, TPST2, TPTE2, TPTEP2-CSNK1E, TRABD, TRAF3, TRAF5, TRAK1, TRAK2, TRAM1, TRAM2, TRIB1, TRIM24, TRIM27, TRIM69, TRPS1, TRPV3, TSBP1, TSC22D3, TSEN15, TSHR, TSHZ2, TSLIG3B, TSPAN13, TTC28, TTC3, TTC7B, TTLL7, TTN, TUBA1B, TUBB4B, TUT4, TWSG1, TXK, TXLNA, TXLNB, TXNDC11, TXNDC15, TXNIP, TXNL1, TXNL4A, TXNRD1, TYMP, UAP1, UBA5, UBALD2, UBAP2, UBC, UBE2E3, UBE2G1, UBE2H, UBE2J1, UBE2M, UBE2O, UBE2Q2, UBN2, UBR2, UBR3, UBR5, UBXN4, UCHL5, UFL1, UFM1, UFSP2, UGCG, UGGT1, UGGT2, ULK1, UNC13B, USO1, USP40, USP48, USP9Y, UTY, UVSSA, UXS1, VAC14, VAV3, VBP1, VCP, VGLL4, VIM, VKORC1L1, VMP1, VOPP1, VPS13A, VPS37B, WARS1, WDFY1, WDR25, WDR45, WDR6, WDR64, WHRN, WIPI1, WNT5B, WRN, WWC3, WWOX, XBP1, XKR6, XKR9, XPC, XPOT, XRCC4, XRN1, XYLT1, YARS1, YBX1, YBX3, YEATS2, YES1, YIPF5, YIPF6, YKT6, YME1L1, YPEL5, YTHDF2, YWHAE, YWHAG, ZBP1, ZBTB1, ZBTB16, ZBTB38, ZBTB46, ZC3H12C, ZCCHC14, ZCCHC7, ZDBF2, ZDHHC18, ZDHHC21, ZEB2, ZFAND1, ZFAND6, ZFAT, ZFHX3, ZFP36, ZFYVE28, ZFYVE9, ZHX3, ZMIZ1, ZNF215, ZNF248, ZNF275, ZNF318, ZNF460, ZNF586, ZNF589, ZNF804A, ZNF827, ZNF831, ZNF90, ZNRF1, ZRANB2
